Paper: PMC11825418
Source: Rummagene, which extracts columns of genes from supplementary tables. Genes are given as human symbols even where the study used another organism, and not in the table's order.

Column: 12672_2025_Article_1952.nxml-Table_1-Official_symbol_of_cuproptosis_related_gene
Genes (19): ATP7A ATP7B CDKN2A DBT DLAT DLD DLST FDX1 GCSH GLS LIAS LIPT1 LIPT2 MTF1 NFE2L2 NLRP3 PDHA1 PDHB SLC31A1
